Gene lists read by software from the paper's tables and supplementary files (Rummagene). Names were converted to human gene symbols, whatever the organism studied; row order is not kept.

Genes (5): HSPA5 HSP90AA1 HSP90AB1 PPIA HSPA8
Column: oncotarget-08-102134-s003.docx-0-Supplementary_Table_2_Proteasome_interacting_proteins_PIPs_identified_from_purified_ex-PSs_by_MALDI_FT-ICR_MS_2
Caption: option of the KEGG database, all identified PIPs belong to the exosomal protein set (**Supplementary Table 2**)

Genes (11): TF ENO1 HSP90AB1 TUBB HSP90AA1 HSPA5 CLTC PPIA ALDOA TUBB3 HSPA8
Column: oncotarget-08-102134.nxml--Gene_name
Caption: MS. These proteins represented either proteasome subunits (Table 1) or proteasome-interacting proteins (PIPs, Table **2**)  Proteasome interacting proteins (PIPs) identified from purified ex-PSs by MALDI FT-ICR MSHSPA8HSP90AA1HSP90AB1HSPA5PPIAACTB or ACTG1TUBA1C or TUBA1BTUBBTUBB3TUBB4B or TUBB4ATUBB2A or TUBB2BALDOAENO1TFCLTC

Paper: PMC5731941
